Paper: PMC13500632
Source: Rummagene, which extracts columns of genes from supplementary tables. Genes are given as human symbols even where the study used another organism, and not in the table's order.

Column: v1.xml--Gene
Genes (11): ACTB, CREBBP, HDAC1, HDAC2, HDAC3, HK2, KAT8, SIRT1, SIRT2, SIRT3, VEGFA
